Paper: PMC10526236
Gene lists read by software from the paper's tables and supplementary files (Rummagene). Names were converted to human gene symbols, whatever the organism studied; row order is not kept.

Column: biomolecules-13-01344.nxml--Targets
Caption: pathway, as discussed in the preceding sections, can be found in Figure 4 and **Table 1**  MicroRNAs involved in the regulation of RLR signaling pathway, their targets, and results mentioned in this paperRIG-IRIG-I,OAS2RIG-I, RIG-GMDA5DAKTRIM25MAVSCNTN1AMPKTRAF6TRAF6,IRAK1,IRAK2IKKaNF-κB
Genes (7): CNTN1, IFIH1, MAVS, RIGI, TKFC, TRAF6, TRIM25
